Gene lists read by software from the paper's tables and supplementary files (Rummagene). Names were converted to human gene symbols, whatever the organism studied; row order is not kept.

Genes (48): ACVRL1, ADM, ALPP, BCAN, CA6, CD83, CDCP1, CEACAM5, CEACAM6, CHGA, CHI3L1, CNTN1, CTHRC1, CXCL17, EDA2R, EGFR, GAST, GDF15, HAVCR1, HGF, IFI30, IGFBP4, IL6, IL7R, LAMP3, LRRN1, MMP12, MSLN, MZB1, NPC2, OCLN, ODAM, PIGR, PLAUR, PRSS8, REN, RNASE6, SCGB1A1, SCGB3A1, SFTPA2, SHISA5, SLITRK1, TFF2, TNFRSF10A, TNFRSF10B, TNR, TREM2, WFDC2
Column: mmc18.xlsx-Table_S17-Table_S17_Resampled_LASSO_stability_selection_coefficient_estimation_and_diagnostic_assessment_for_the_11-protein_score_Related_to_STAR_Methods

Genes (48): ACVRL1, ADM, AGER, ALPP, BCAN, CA14, CA6, CDCP1, CEACAM5, CEACAM6, CHGA, CHI3L1, CTHRC1, CXCL17, EDA2R, EGFR, GAST, GDF15, HAVCR1, IFI30, IGFBP4, IL6, IL7R, LAMP3, MMP12, MRC1, MSLN, MZB1, NPC2, OCLN, ODAM, PIGR, PLAUR, PRSS8, REN, RGMA, RNASE6, SCGB1A1, SCGB3A1, SHISA5, SLITRK1, TFF2, TNFRSF10A, TNFRSF10B, TNFRSF11B, TNR, TREM2, WFDC2
Column: mmc18.xlsx-Table_S17-Unnamed_4

Genes (47): ACVRL1, ADM, AGER, ALPP, ART3, BCAN, CA14, CA6, CDCP1, CEACAM5, CEACAM6, CHGA, CHI3L1, CNTN1, CTHRC1, CXCL17, EDA2R, EGFR, GAST, GDF15, HAVCR1, IFI30, IL6, IL7R, LAMP3, LTBP2, MMP12, MRC1, MSLN, MZB1, NPC2, ODAM, PIGR, PLAUR, PRSS8, REN, RGMA, RNASE6, SCGB1A1, SCGB3A1, SLITRK1, TFF2, TIMP4, TNFRSF10B, TNFRSF11B, TNR, WFDC2
Column: mmc18.xlsx-Table_S17-Unnamed_7

Paper: PMC13062562
